Source: Rummagene, which extracts columns of genes from supplementary tables. Genes are given as human symbols even where the study used another organism, and not in the table's order.

Genes (11): BBS9, C12orf57, C2, C3, C4A, C5, C6, C7, C9, PLAC8, SUPT20H
Column: DataSheet_1.docx-1-Abbreviation
Caption: Seventeen types of CpG ODNs (**Table S1**)  Click here for additional data file

Paper: PMC10174297
